Source: Rummagene, which extracts columns of genes from supplementary tables. Genes are given as human symbols even where the study used another organism, and not in the table's order.

Genes (72): AHR, ARID5B, ARNT, ATF6, BPTF, CCDC6, CEBPA, CREB1, DDIT3, EGR4, ELK1, EN1, FOXC1, FOXD1, FOXO1, FOXO4, GATA1, GATA2, GATA3, GFI1, HLF, HMX1, HNF4A, HOXA3, IKZF1, IRF2, IRF7, JUN, KLF12, MECOM, MEF2A, MEIS1, MSX1, MYB, MYCN, MYOD1, MZF1, NF1, NFE2, NFE2L1, NR6A1, PATZ1, PAX2, PAX3, PAX4, PAX5, PAX6, PBX1, PLXNA2, PPARA, PPARG, REPIN1, REST, RFX1, RREB1, RUNX1, SOX9, SP1, SPZ1, SREBF1, SRF, STAT1, STAT3, STAT5A, TCF3, TLX2, TP53, XBP1, YY1, ZBTB6, ZEB1, ZIC3
Column: 41419_2019_1877_MOESM5_ESM.csv--Table_S4
Caption: Dataset 2

Genes (1232): AARS1, AASS, AATF, ABHD15, ABHD16A, ABHD3, ABHD8, ABRACL, ACACB, ACBD3, ACBD5, ACER2, ACIN1, ACO1, ACOX3, ACP6, ACSF2, ACTG1, ACTL6A, ACTN1, ACTR2, ADA, ADAMTS13, ADAMTS4, ADCK1, ADCY3, ADGRL3, AGAP2, AGBL2, AGMAT, AGO1, AGPAT2, AGPAT3, AIDA, AIMP1, AJM1, AKAP8L, AKT1, AKT1S1, ALDH1L2, ALDOC, ALG14, AMH, AMMECR1L, AMOT, AMOTL1, AMPD2, ANAPC7, ANK3, ANKMY1, ANKRA2, ANKRD16, ANKRD34A, ANKS6, ANXA11, ANXA5, AP3M2, AP5B1, APBA2, APBB1, APLN, APLNR, ARB2A, AREL1, ARF4, ARHGAP33, ARID1B, ARIH2, ARL4D, ARL6, ARL6IP5, ARL6IP6, ARLN, ARMC5, ARNT2, ARPC1B, ARPC2, ARPC5, ARPP21, ARRDC3, ASIC1, ASMTL, ATAD3C, ATAT1, ATF4, ATG14, ATP13A2, ATP1A1, ATP5MC3, ATP6V0A2, ATP6V0E1, ATP7A, ATPAF2, ATXN10, ATXN7L2, AUTS2, B2M, B3GNT8, BABAM1, BAD, BANF1, BCKDK, BCL9, BCORL1, BEND3, BFSP1, BRD1, BRD8, BST1, BTBD9, BTN3A1, C11orf24, C11orf68, C14orf93, C16orf86, C17orf107, C17orf113, C17orf58, C19orf12, C1QL4, C2CD5, C2orf68, C4orf36, CABCOCO1, CABP1, CABP7, CACNB3, CADPS, CALCB, CALHM2, CAMKK1, CAMKV, CAMTA1, CAND1, CAP1, CAPN5, CAPS, CASKIN2, CASP7, CASTOR2, CAT, CBLN2, CBR1, CCDC106, CCDC12, CCDC146, CCDC157, CCDC188, CCDC191, CCDC40, CCDC88C, CCM2, CCND3, CCNYL1, CCP110, CCT6B, CD59, CDC42, CDH11, CDH8, CDHR1, CDK12, CDK18, CDKN2D, CDR2, CDS2, CEBPZ, CELF5, CENPQ, CEP164, CEP95, CERS1, CFAP45, CFAP77, CHCHD3, CHCHD7, CHKA, CHPF, CHPF2, CHRM1, CHRNA5, CHST12, CILP2, CKB, CLCN6, CLDN4, CLEC16A, CLIC1, CLIC4, CLIP3, CLK1, CLMN, CLPTM1, CLSTN1, CLTB, CMAS, CMC2, CNIH2, CNIH4, CNKSR1, CNN2, CNR1, CNTNAP5, CNTRL, CNTROB, COIL, COL26A1, COPB2, COPS7A, COQ3, COQ7, CORO1A, CORO2A, CPEB4, CPED1, CRB1, CRBN, CREG1, CROCC, CRTC1, CRY2, CRYZ, CS, CSDC2, CSNK1G1, CSNK1G2, CTC1, CTDSPL, CTSB, CTSC, CTSV, CUL7, CYB5R4, CYFIP1, CYP20A1, CYSLTR2, CYSTM1, CYTH2, DARS1, DBNDD1, DBNL, DCAF16, DCPH1, DCPS, DCTN6, DDIT4, DDX17, DDX21, DECR2, DELE1, DENND2B, DEPTOR, DGAT1, DHRS7B, DHX15, DHX9, DIPK1B, DIS3L, DIXDC1, DLD, DMD, DMPK, DNAI4, DNAJA2, DNAJC10, DNAJC2, DNAJC5, DNPEP, DOK1, DOK3, DOK4, DPF2, DPH1, DPM2, DRAXIN, DRC1, DRC3, DRD2, DRG2, DRGX, DSTN, DUSP18, DYRK1B, E2F2, EEF1A2, EEFSEC, EEPD1, EFNB3, EHBP1, EHBP1L1, EHD3, EHD4, EIF2S3, EIF4ENIF1, EIF4H, EIF5A, ELAPOR1, ELAVL1, ELAVL4, ELL2, ELOVL7, EMC2, EML1, ENDOV, ENO3, ENOPH1, ENOSF1, ENTPD5, EPAS1, EPB41L5, EPC1, EPC2, EPS15, ERAP1, ERGIC1, ERICH3, ERLIN2, ERMAP, ERMP1, ERVMER34-1, ETF1, ETFA, ETV5, EVC, F11R, FAAH, FAM114A1, FAM149A, FAM161B, FAM171A1, FAM184B, FAM216A, FAM3A, FAM53B, FAR2, FBH1, FBLL1, FBLN1, FBXL5, FBXL7, FBXO32, FBXW2, FBXW4, FBXW8, FEM1A, FEZ1, FGL1, FH, FHOD1, FIZ1, FKBP10, FKBP15, FKBP1A, FKBP1B, FKBP4, FLOT1, FLRT3, FMNL1, FNBP4, FNDC3B, FOS, FREM2, FTO, FUBP1, FUT8, FYTTD1, FZD6, G6PD, GALC, GALNT11, GAP43, GAPVD1, GATAD2A, GATAD2B, GBE1, GBGT1, GCA, GDAP2, GDF11, GDPD5, GEMIN8, GFRA2, GGA1, GGA3, GGH, GGPS1, GLA, GLI1, GLI4, GLIS1, GLYCTK, GMEB1, GMPPB, GMPS, GNG12, GNG3, GNG4, GNG5, GNL1, GNL3L, GNPTAB, GOLGA1, GOLGA7B, GOLIM4, GORASP2, GOT2, GPATCH1, GPATCH8, GPM6B, GPR155, GPR176, GPR19, GPR85, GPT2, GRIN2D, GRINA, GRPEL2, GSDME, GSKIP, GSTCD, GTF2I, GTF2IRD2, GTF2IRD2B, GTF3C3, GTPBP6, GUCY1B1, H2AC6, HAPLN3, HAT1, HAUS4, HERPUD1, HEXA, HEXD, HGFAC, HHIPL1, HIF1A, HINFP, HIRA, HIVEP3, HLA-A, HLX, HMGN2, HMGN4, HNRNPDL, HNRNPL, HNRNPR, HOXC8, HPCAL4, HPS4, HS6ST2, HSD3B7, HSF4, HSPA2, HSPA4, HTATSF1, HTRA2, IARS1, IFITM10, IFT74, IGF2, IGLON5, IL27RA, ILF3, ILK, IMPDH1, ING3, ING4, INPP5F, IPO13, IRF3, IRF6, ISL1, ISYNA1, ITGB3, ITGB4, ITPKA, ITPRIPL1, IVNS1ABP, JADE2, JMJD4, JPH1, JRK, JTB, KANSL1, KAT5, KAT6B, KAT7, KCND1, KCNH6, KCNJ14, KCNJ4, KCTD15, KCTD21, KDELR1, KDM4A, KIAA0232, KIAA0930, KIAA1191, KIAA1671, KIAA1755, KIF21B, KIF26B, KIFBP, KIRREL2, KIRREL3, KITLG, KIZ, KLC4, KLHDC2, KLHL13, KLHL35, KMT5B, KPNA4, KRAS, KRIT1, LAMB1, LANCL2, LARP7, LARS1, LBX2, LCA5, LDAF1, LDLRAD4, LEO1, LETMD1, LGMN, LHFPL2, LIG4, LIMA1, LIN37, LINGO4, LMBR1, LMF1, LNX2, LPAR3, LPIN1, LRP10, LRR1, LRRC28, LRRC37A3, LRRC37B, LRRC41, LRRC42, LRRC55, LRRC56, LRRC59, LRRC73, LRRN1, LSM14B, LTB4R, LURAP1, LUZP1, LYRM4, MAB21L1, MAGI2, MAMDC4, MAP1B, MAP2K5, MAP3K21, MAP4, MAP4K2, MAP7D3, MAPK3, MAPK8IP2, MAPKAPK5, MARCHF4, MARCHF9, MATCAP1, MATCAP2, MAU2, MBD3, MCM10, MCMBP, MCRS1, MED18, MED24, METRN, METTL25B, METTL5, MFSD2A, MIGA2, MIX23, MKRN2, MLF2, MLLT10, MLLT11, MLX, MMP17, MND1, MNMIP1, MORC2, MORN4, MPC2, MPI, MPP3, MPZL1, MRGPRF, MRM2, MRPL28, MRPS27, MSH6, MST1, MTAP, MTERF4, MTIF2, MTMR6, MTRF1L, MXRA7, MYADM, MYL12A, MYO15B, MYO1C, MYOZ3, NACAD, NACC1, NADK, NADK2, NAPB, NARF, NARS1, NASP, NAXE, NBPF11, NBPF12, NBR1, NCAPD3, NCSTN, NDUFA10, NDUFS2, NECTIN1, NELFCD, NFATC4, NGLY1, NHLRC3, NHSL3, NID2, NINJ1, NIPA2, NKAP, NLGN3, NLRP1, NME6, NMNAT2, NOL4, NOL8, NOTCH2, NOTCH3, NOXRED1, NPAS1, NPHP4, NPIPA1, NPY, NR2F1, NRAS, NRDE2, NSL1, NSMAF, NSMCE4A, NSUN2, NSUN4, NUBP1, NUCB2, NUDC, NUDT13, NUDT17, NUDT18, NUDT2, NUMA1, NUP153, NUP54, NXPE3, ODC1, OFD1, OGDH, OGFOD3, OGFRL1, OPA3, OPRD1, ORAI2, ORMDL2, OSBPL1A, OSGEP, OTUB2, OTULINL, P2RX4, P2RY11, PABIR3, PABPC4, PAIP2B, PALB2, PALD1, PAQR6, PARD3B, PARG, PARP11, PARP16, PATZ1, PBX3, PCBP4, PCCB, PCDHB10, PCDHB15, PCDHB9, PCDHGA5, PCDHGA7, PCGF6, PCK2, PCM1, PCMT1, PCNP, PCNX1, PCSK6, PDCD7, PEF1, PELI3, PER1, PER2, PES1, PEX11B, PFKFB2, PFN1, PGAP3, PGF, PGP, PHF13, PHF19, PHF7, PIANP, PICK1, PIGO, PIK3CD, PIK3R4, PIM2, PINK1, PITPNA, PITPNC1, PJA2, PJVK, PKDCC, PKN3, PLBD2, PLCB3, PLCD1, PLEKHA5, PLEKHG4B, PLEKHH1, PLIN5, PLPP2, PLPP5, PLPPR5, PLXNB1, PLXND1, PMAIP1, PMEL, PMF1, PMPCB, PNPLA8, POLR3B, POMP, POP1, PPA1, PPARD, PPAT, PPIL2, PPM1K, PPP1R16A, PPP1R1B, PPP1R3B, PPP2R2C, PRDM11, PREX1, PRICKLE2, PRKAA1, PRKAG1, PRKAR2B, PRKDC, PRPF3, PRR19, PRSS12, PSMB2, PSMD1, PSMG4, PSTK, PTH2R, PTK2, PTP4A3, PTPRA, PTS, PTX3, PUSL1, QRICH2, RAB11B, RAB2B, RAB30, RAB31, RAB33A, RABGGTA, RAC1, RAC2, RAC3, RAD1, RAD18, RAD50, RAI14, RAI2, RALGAPA2, RALGAPB, RAP1A, RARA, RBM23, RBM39, RBM43, RBM5, RBM6, RBMX, RBSN, RCBTB2, REEP2, RELL2, RER1, RFC3, RFC5, RGS4, RGS7, RGS9, RHOA, RHOQ, RIMS4, RLIG1, RMDN1, RMDN3, RNF157, RNF208, RNF220, RNF227, RNF44, RNF8, RNGTT, RNPC3, ROR1, RORC, RP2, RPRD2, RPS6KB1, RPUSD1, RRAGB, RSAD1, RSRP1, RTBDN, RTEL1, RUNDC3B, RUSC1, RWDD2B, RXRB, RYR2, S1PR3, SALL4, SAMD10, SAMD14, SAMHD1, SAR1B, SAYSD1, SCD5, SCN3A, SCRN1, SDR39U1, SEC22B, SEC24A, SEC61A2, SECISBP2, SELENOF, SELENOV, SENP3, SENP5, SEPTIN11, SEPTIN2, SERAC1, SETDB1, SETDB2, SFMBT2, SFSWAP, SFXN1, SFXN4, SGF29, SH2B3, SH3BP1, SH3BP2, SH3BP4, SH3PXD2B, SHISA7, SHMT2, SHOC2, SIPA1, SIX2, SKAP2, SLC15A4, SLC16A13, SLC1A5, SLC25A10, SLC25A12, SLC25A17, SLC25A22, SLC25A37, SLC33A2, SLC35H1, SLC37A3, SLC38A12, SLC39A14, SLC39A6, SLC43A3, SLC45A4, SLC67A2, SLC6A11, SLC7A6, SLCO1A2, SLTM, SMARCA4, SMARCAL1, SMARCD1, SMIM30, SNAP91, SNRPA1, SOAT1, SOBP, SOX13, SOX9, SP2, SPAG7, SPART, SPCS3, SPG11, SPG7, SPIN3, SPOUT1, SPRED2, SPRY1, SPRYD3, SRGAP1, SRGAP2B, SRR, SRRD, SRSF2, SSBP2, SSH3, SSR3, ST3GAL3, ST6GAL1, ST6GALNAC3, ST7L, STARD10, STARD4, STAU1, STAU2, STEEP1, STK11IP, STK38L, STK4, STON1, STOX1, STT3A, STX1A, STX2, SUCLG2, SULT1C4, SUMO1, SUPT3H, SURF4, SURF6, SUSD5, SYF2, SYMPK, SYNE3, SYNGR2, SYT13, SYT16, SYT9, TAF1C, TAF2, TAF6L, TAF8, TAGLN2, TANK, TARS1, TATDN1, TBC1D4, TBC1D9, TCAIM, TCEAL5, TCEAL7, TCEAL9, TCEANC2, TCHP, TCTN2, TDRD7, TDRKH, TENM2, TEX13C, TFB1M, TFEB, TFR2, TGOLN2, THBS1, THEMIS2, THG1L, THOC6, THRB, TIA1, TIMELESS, TK2, TLCD4, TLE5, TMBIM4, TMBIM6, TMC6, TMCC1, TMCO1, TMED10, TMED2, TMED5, TMEM102, TMEM121, TMEM132A, TMEM143, TMEM18, TMEM184B, TMEM237, TMEM25, TMEM258, TMEM26, TMEM33, TMEM35A, TMEM38A, TMEM39B, TMEM41B, TMEM53, TMEM80, TMEM81, TMEM8B, TMEM94, TMEM9B, TMTC2, TMUB1, TMX4, TNFRSF25, TNIK, TNR, TNS1, TOP1MT, TOR1A, TP53, TP53I11, TPM3, TPMT, TPPP, TRAF2, TRAF3, TRAIP, TRAM2, TRANK1, TRAPPC11, TRAPPC2, TRAPPC9, TRIM16, TRIM2, TRIM45, TRIM52, TRIM62, TRIM68, TRIP12, TRMO, TRMT1, TRPV1, TSC2, TSC22D1, TSPAN11, TSPAN4, TSTD2, TTC27, TTC38, TTF1, TTLL4, TTLL5, TUBA4A, TUBB2A, TUBG1, TULP2, TXLNA, TXNDC12, TYW1B, UBASH3B, UBE2E3, UBE2O, UBQLN4, UBXN11, UBXN8, UCHL5, UCK1, UFC1, ULK2, UNC13B, UNK, UPF3B, UQCC2, URB2, USB1, USP10, USP22, USP5, UTP14A, VAMP1, VAT1, VCL, VDAC1, VLDLR, VMAC, VOPP1, VPS35L, VPS36, VPS37A, VPS37C, VPS72, WARS1, WARS2, WASF2, WASHC2A, WASHC2C, WDPCP, WDR47, WDR83, WDR90, WDTC1, WFIKKN1, WIPF1, WLS, WRAP53, WSB1, XAB2, XBP1, XKR5, XKRX, XPNPEP3, XPR1, YEATS2, YJU2, YPEL1, YWHAH, ZBED3, ZBED8, ZBTB2, ZBTB3, ZBTB40, ZBTB42, ZBTB48, ZBTB7B, ZC3H3, ZC3H6, ZC3H7B, ZCCHC12, ZCCHC18, ZCCHC3, ZDHHC14, ZDHHC2, ZFAND3, ZFHX2, ZFP62, ZFP64, ZFTRAF1, ZFX, ZFYVE26, ZMAT4, ZMPSTE24, ZNF135, ZNF143, ZNF160, ZNF202, ZNF212, ZNF217, ZNF248, ZNF276, ZNF280B, ZNF285, ZNF3, ZNF319, ZNF333, ZNF33A, ZNF341, ZNF345, ZNF35, ZNF367, ZNF384, ZNF397, ZNF414, ZNF428, ZNF469, ZNF497, ZNF502, ZNF532, ZNF551, ZNF555, ZNF557, ZNF558, ZNF573, ZNF577, ZNF578, ZNF582, ZNF584, ZNF589, ZNF592, ZNF600, ZNF605, ZNF667, ZNF692, ZNF7, ZNF727, ZNF77, ZNF778, ZNF784, ZNF786, ZNF793, ZNF8, ZNF839, ZNF841, ZNF844, ZNF852, ZNF862, ZNF880, ZSCAN18, ZSCAN2, ZSCAN23, ZSCAN26, ZSCAN9, ZXDC
Column: 41419_2019_1877_MOESM4_ESM.csv--Table_S3
Caption: homeostasis in ER (ATF6 and XBP1) and ROS detoxification (NRF2) (Fig. 2f and Table **S4**)  Dataset 1

Genes (1229): AARS1, AASS, AATF, ABHD15, ABHD16A, ABHD3, ABHD8, ABRACL, ACACB, ACBD3, ACBD5, ACER2, ACIN1, ACO1, ACOX3, ACP6, ACSF2, ACTG1, ACTL6A, ACTN1, ACTR2, ADA, ADAMTS13, ADAMTS4, ADCK1, ADCY3, ADGRL3, AGAP2, AGBL2, AGMAT, AGO1, AGPAT2, AGPAT3, AIDA, AIMP1, AJM1, AKAP8L, AKT1, AKT1S1, ALDH1L2, ALDOC, ALG14, AMH, AMMECR1L, AMOT, AMOTL1, AMPD2, ANAPC7, ANK3, ANKMY1, ANKRA2, ANKRD16, ANKRD34A, ANKS6, ANXA11, ANXA5, AP3M2, AP5B1, APBA2, APBB1, APLN, APLNR, ARB2A, AREL1, ARF4, ARHGAP33, ARID1B, ARIH2, ARL4D, ARL6, ARL6IP5, ARL6IP6, ARLN, ARMC5, ARNT2, ARPC1B, ARPC2, ARPC5, ARPP21, ARRDC3, ASIC1, ASMTL, ATAD3C, ATAT1, ATF4, ATG14, ATP13A2, ATP1A1, ATP5MC3, ATP6V0A2, ATP6V0E1, ATP7A, ATPAF2, ATXN10, ATXN7L2, AUTS2, B2M, B3GNT8, BABAM1, BAD, BANF1, BCKDK, BCL9, BCORL1, BEND3, BFSP1, BRD1, BRD8, BST1, BTBD9, BTN3A1, C11orf24, C11orf68, C14orf93, C16orf86, C17orf107, C17orf113, C17orf58, C19orf12, C1QL4, C2CD5, C2orf68, C4orf36, CABCOCO1, CABP1, CABP7, CACNB3, CADPS, CALCB, CALHM2, CAMKK1, CAMKV, CAMTA1, CAND1, CAP1, CAPN5, CAPS, CASKIN2, CASP7, CASTOR2, CAT, CBLN2, CBR1, CCDC106, CCDC12, CCDC146, CCDC157, CCDC188, CCDC191, CCDC40, CCDC88C, CCM2, CCND3, CCNYL1, CCP110, CCT6B, CD59, CDC42, CDH11, CDH8, CDHR1, CDK12, CDK18, CDKN2D, CDR2, CDS2, CEBPZ, CELF5, CENPQ, CEP164, CEP95, CERS1, CFAP45, CFAP77, CHCHD3, CHCHD7, CHKA, CHPF, CHPF2, CHRM1, CHRNA5, CHST12, CILP2, CKB, CLCN6, CLDN4, CLEC16A, CLIC1, CLIC4, CLIP3, CLK1, CLMN, CLPTM1, CLSTN1, CLTB, CMAS, CMC2, CNIH2, CNIH4, CNKSR1, CNN2, CNR1, CNTNAP5, CNTRL, CNTROB, COIL, COL26A1, COPB2, COPS7A, COQ3, COQ7, CORO1A, CORO2A, CPEB4, CPED1, CRB1, CRBN, CREG1, CROCC, CRTC1, CRY2, CRYZ, CS, CSDC2, CSNK1G1, CSNK1G2, CTC1, CTDSPL, CTSB, CTSC, CTSV, CUL7, CYB5R4, CYFIP1, CYP20A1, CYSLTR2, CYSTM1, CYTH2, DARS1, DBNDD1, DBNL, DCAF16, DCPH1, DCPS, DCTN6, DDIT4, DDX17, DDX21, DECR2, DELE1, DENND2B, DEPTOR, DGAT1, DHRS7B, DHX15, DHX9, DIPK1B, DIS3L, DIXDC1, DLD, DMD, DMPK, DNAI4, DNAJA2, DNAJC10, DNAJC2, DNAJC5, DNPEP, DOK1, DOK3, DOK4, DPF2, DPH1, DPM2, DRAXIN, DRC1, DRC3, DRD2, DRG2, DRGX, DSTN, DUSP18, DYRK1B, E2F2, EEF1A2, EEFSEC, EEPD1, EFNB3, EHBP1, EHBP1L1, EHD3, EHD4, EIF2S3, EIF4ENIF1, EIF4H, EIF5A, ELAPOR1, ELAVL1, ELAVL4, ELL2, ELOVL7, EMC2, EML1, ENDOV, ENO3, ENOPH1, ENOSF1, ENTPD5, EPAS1, EPB41L5, EPC1, EPC2, EPS15, ERAP1, ERGIC1, ERICH3, ERLIN2, ERMAP, ERMP1, ERVMER34-1, ETF1, ETFA, ETV5, EVC, F11R, FAAH, FAM114A1, FAM149A, FAM161B, FAM171A1, FAM184B, FAM216A, FAM3A, FAM53B, FAR2, FBH1, FBLL1, FBLN1, FBXL5, FBXL7, FBXO32, FBXW2, FBXW4, FBXW8, FEM1A, FEZ1, FGL1, FH, FHOD1, FIZ1, FKBP10, FKBP15, FKBP1A, FKBP1B, FKBP4, FLOT1, FLRT3, FMNL1, FNBP4, FNDC3B, FOS, FREM2, FTO, FUBP1, FUT8, FYTTD1, FZD6, G6PD, GALC, GALNT11, GAP43, GAPVD1, GATAD2A, GATAD2B, GBE1, GBGT1, GCA, GDAP2, GDF11, GDPD5, GEMIN8, GFRA2, GGA1, GGA3, GGH, GGPS1, GLA, GLI1, GLI4, GLIS1, GLYCTK, GMEB1, GMPPB, GMPS, GNG12, GNG3, GNG4, GNG5, GNL1, GNL3L, GNPTAB, GOLGA1, GOLGA7B, GOLIM4, GORASP2, GOT2, GPATCH1, GPATCH8, GPM6B, GPR155, GPR176, GPR19, GPR85, GPT2, GRIN2D, GRINA, GRPEL2, GSDME, GSKIP, GSTCD, GTF2I, GTF2IRD2, GTF2IRD2B, GTF3C3, GTPBP6, GUCY1B1, H2AC6, HAPLN3, HAT1, HAUS4, HERPUD1, HEXA, HEXD, HGFAC, HHIPL1, HIF1A, HINFP, HIRA, HIVEP3, HLA-A, HLX, HMGN2, HMGN4, HNRNPDL, HNRNPL, HNRNPR, HOXC8, HPCAL4, HPS4, HS6ST2, HSD3B7, HSF4, HSPA2, HSPA4, HTATSF1, HTRA2, IARS1, IFITM10, IFT74, IGF2, IGLON5, IL27RA, ILF3, ILK, IMPDH1, ING3, ING4, INPP5F, IPO13, IRF3, IRF6, ISL1, ISYNA1, ITGB3, ITGB4, ITPKA, ITPRIPL1, IVNS1ABP, JADE2, JMJD4, JPH1, JRK, JTB, KANSL1, KAT5, KAT6B, KAT7, KCND1, KCNH6, KCNJ14, KCNJ4, KCTD15, KCTD21, KDELR1, KDM4A, KIAA0232, KIAA0930, KIAA1191, KIAA1671, KIAA1755, KIF21B, KIF26B, KIFBP, KIRREL2, KIRREL3, KITLG, KIZ, KLC4, KLHDC2, KLHL13, KLHL35, KMT5B, KPNA4, KRAS, KRIT1, LAMB1, LANCL2, LARP7, LARS1, LBX2, LCA5, LDAF1, LDLRAD4, LEO1, LETMD1, LGMN, LHFPL2, LIG4, LIMA1, LIN37, LINGO4, LMBR1, LMF1, LNX2, LPAR3, LPIN1, LRP10, LRR1, LRRC28, LRRC37A3, LRRC37B, LRRC41, LRRC42, LRRC55, LRRC56, LRRC59, LRRC73, LRRN1, LSM14B, LTB4R, LURAP1, LUZP1, LYRM4, MAB21L1, MAGI2, MAMDC4, MAP1B, MAP2K5, MAP3K21, MAP4, MAP4K2, MAP7D3, MAPK3, MAPK8IP2, MAPKAPK5, MATCAP1, MATCAP2, MAU2, MBD3, MCM10, MCMBP, MCRS1, MED18, MED24, METRN, METTL25B, METTL5, MFSD2A, MIGA2, MIX23, MKRN2, MLF2, MLLT10, MLLT11, MLX, MMP17, MND1, MNMIP1, MORC2, MORN4, MPC2, MPI, MPP3, MPZL1, MRGPRF, MRM2, MRPL28, MRPS27, MSH6, MST1, MTAP, MTERF4, MTIF2, MTMR6, MTRF1L, MXRA7, MYADM, MYL12A, MYO15B, MYO1C, MYOZ3, NACAD, NACC1, NADK, NADK2, NAPB, NARF, NARS1, NASP, NAXE, NBPF11, NBPF12, NBR1, NCAPD3, NCSTN, NDUFA10, NDUFS2, NECTIN1, NELFCD, NFATC4, NGLY1, NHLRC3, NHSL3, NID2, NINJ1, NIPA2, NKAP, NLGN3, NLRP1, NME6, NMNAT2, NOL4, NOL8, NOTCH2, NOTCH3, NOXRED1, NPAS1, NPHP4, NPIPA1, NPY, NR2F1, NRAS, NRDE2, NSL1, NSMAF, NSMCE4A, NSUN2, NSUN4, NUBP1, NUCB2, NUDC, NUDT13, NUDT17, NUDT18, NUDT2, NUMA1, NUP153, NUP54, NXPE3, ODC1, OFD1, OGDH, OGFOD3, OGFRL1, OPA3, OPRD1, ORAI1, ORAI2, ORMDL2, OSBPL1A, OSGEP, OTUB2, OTULINL, P2RX4, P2RY11, PABIR3, PABPC4, PAIP2B, PALB2, PALD1, PAQR6, PARD3B, PARG, PARP11, PARP16, PATZ1, PBX3, PCBP4, PCCB, PCDHB10, PCDHB15, PCDHB9, PCDHGA5, PCDHGA7, PCGF6, PCK2, PCM1, PCMT1, PCNP, PCNX1, PCSK6, PDCD7, PEF1, PELI3, PER1, PER2, PES1, PEX11B, PFKFB2, PFN1, PGAP3, PGF, PGP, PHF13, PHF19, PHF7, PIANP, PICK1, PIGO, PIK3CD, PIK3R4, PIM2, PINK1, PITPNA, PITPNC1, PJA2, PJVK, PKDCC, PKN3, PLBD2, PLCB3, PLCD1, PLEKHA5, PLEKHG4B, PLEKHH1, PLIN5, PLPP2, PLPP5, PLPPR5, PLXNB1, PLXND1, PMAIP1, PMEL, PMF1, PMPCB, PNPLA8, POLR3B, POMP, POP1, PPA1, PPARD, PPAT, PPIL2, PPM1K, PPP1R16A, PPP1R1B, PPP1R3B, PPP2R2C, PRDM11, PREX1, PRICKLE2, PRKAA1, PRKAG1, PRKAR2B, PRKDC, PRPF3, PRR19, PRSS12, PSMB2, PSMD1, PSMG4, PSTK, PTH2R, PTK2, PTP4A3, PTPRA, PTS, PTX3, PUSL1, QRICH2, RAB11B, RAB2B, RAB30, RAB31, RAB33A, RABGGTA, RAC1, RAC2, RAC3, RAD1, RAD18, RAD50, RAI14, RAI2, RALGAPA2, RALGAPB, RAP1A, RARA, RBM23, RBM39, RBM43, RBM5, RBM6, RBMX, RBSN, RCBTB2, REEP2, RELL2, RER1, RFC3, RFC5, RGS4, RGS7, RGS9, RHOA, RHOQ, RIMS4, RLIG1, RMDN1, RMDN3, RNF157, RNF208, RNF220, RNF44, RNF8, RNGTT, RNPC3, ROR1, RORC, RP2, RPRD2, RPS6KB1, RPUSD1, RRAGB, RSAD1, RSRP1, RTBDN, RTEL1, RUNDC3B, RUSC1, RWDD2B, RXRB, RYR2, S1PR3, SALL4, SAMD10, SAMD14, SAMHD1, SAR1B, SAYSD1, SCD5, SCN3A, SCRN1, SDR39U1, SEC22B, SEC24A, SEC61A2, SECISBP2, SELENOF, SELENOV, SENP3, SENP5, SERAC1, SETDB1, SETDB2, SFMBT2, SFSWAP, SFXN1, SFXN4, SGF29, SH2B3, SH3BP1, SH3BP2, SH3BP4, SH3PXD2B, SHISA7, SHMT2, SHOC2, SIPA1, SIX2, SKAP2, SLC15A4, SLC16A13, SLC1A5, SLC25A10, SLC25A12, SLC25A17, SLC25A22, SLC25A37, SLC33A2, SLC35E2B, SLC35H1, SLC37A3, SLC38A12, SLC39A14, SLC39A6, SLC43A3, SLC45A4, SLC67A2, SLC6A11, SLC7A6, SLCO1A2, SLTM, SMARCA4, SMARCAL1, SMARCD1, SMIM30, SNAP91, SNRPA1, SOAT1, SOBP, SOX13, SOX9, SP2, SPAG7, SPART, SPCS3, SPG11, SPG7, SPIN3, SPOUT1, SPRED2, SPRY1, SPRYD3, SRGAP1, SRGAP2B, SRR, SRRD, SRSF2, SSBP2, SSH3, SSR3, ST3GAL3, ST6GAL1, ST6GALNAC3, ST7L, STARD10, STARD4, STAU1, STAU2, STEEP1, STK11IP, STK38L, STK4, STON1, STOX1, STT3A, STX1A, STX2, SUCLG2, SULT1C4, SUMO1, SUPT3H, SURF4, SURF6, SUSD5, SYF2, SYMPK, SYNE3, SYNGR2, SYT13, SYT16, SYT9, TAF1C, TAF2, TAF6L, TAF8, TAGLN2, TANK, TARS1, TATDN1, TBC1D4, TBC1D9, TCAIM, TCEAL5, TCEAL7, TCEAL9, TCEANC2, TCHP, TCTN2, TDRD7, TDRKH, TENM2, TEX13C, TFB1M, TFEB, TFR2, TGOLN2, THBS1, THEMIS2, THG1L, THOC6, THRB, TIA1, TIMELESS, TK2, TLCD4, TLE5, TMBIM4, TMBIM6, TMC6, TMCC1, TMCO1, TMED10, TMED2, TMED5, TMEM102, TMEM121, TMEM132A, TMEM143, TMEM18, TMEM184B, TMEM237, TMEM25, TMEM258, TMEM26, TMEM33, TMEM35A, TMEM38A, TMEM39B, TMEM41B, TMEM53, TMEM80, TMEM81, TMEM8B, TMEM94, TMEM9B, TMTC2, TMUB1, TMX4, TNFRSF25, TNIK, TNR, TNS1, TOP1MT, TOR1A, TP53, TP53I11, TPM3, TPMT, TPPP, TRAF2, TRAF3, TRAIP, TRAM2, TRANK1, TRAPPC11, TRAPPC2, TRAPPC9, TRIM16, TRIM2, TRIM45, TRIM52, TRIM62, TRIM68, TRIP12, TRMO, TRMT1, TRPV1, TSC2, TSC22D1, TSPAN11, TSPAN4, TSTD2, TTC27, TTC38, TTF1, TTLL4, TTLL5, TUBA4A, TUBB2A, TUBG1, TULP2, TXLNA, TXNDC12, TYW1B, UBASH3B, UBE2E3, UBE2O, UBQLN4, UBXN11, UBXN8, UCHL5, UCK1, UFC1, ULK2, UNC13B, UNK, UPF3B, UQCC2, URB2, USB1, USP10, USP22, USP5, UTP14A, VAMP1, VAT1, VCL, VDAC1, VLDLR, VMAC, VOPP1, VPS35L, VPS36, VPS37A, VPS37C, VPS72, WARS1, WARS2, WASF2, WASHC2A, WASHC2C, WDPCP, WDR47, WDR83, WDR90, WDTC1, WFIKKN1, WIPF1, WLS, WRAP53, WSB1, XAB2, XBP1, XKR5, XKRX, XPNPEP3, XPR1, YEATS2, YJU2, YPEL1, YWHAH, ZBED3, ZBED8, ZBTB2, ZBTB3, ZBTB40, ZBTB42, ZBTB48, ZBTB7B, ZC3H3, ZC3H6, ZC3H7B, ZCCHC12, ZCCHC18, ZCCHC3, ZDHHC14, ZDHHC2, ZFAND3, ZFHX2, ZFP62, ZFP64, ZFTRAF1, ZFX, ZFYVE26, ZMAT4, ZMPSTE24, ZNF135, ZNF143, ZNF160, ZNF202, ZNF212, ZNF217, ZNF248, ZNF276, ZNF280B, ZNF285, ZNF3, ZNF319, ZNF333, ZNF33A, ZNF341, ZNF345, ZNF35, ZNF367, ZNF384, ZNF397, ZNF414, ZNF428, ZNF469, ZNF497, ZNF502, ZNF532, ZNF551, ZNF555, ZNF557, ZNF558, ZNF573, ZNF577, ZNF578, ZNF582, ZNF584, ZNF589, ZNF592, ZNF600, ZNF605, ZNF667, ZNF692, ZNF7, ZNF727, ZNF77, ZNF778, ZNF784, ZNF786, ZNF793, ZNF8, ZNF839, ZNF841, ZNF844, ZNF852, ZNF862, ZNF880, ZSCAN18, ZSCAN2, ZSCAN23, ZSCAN26, ZSCAN9, ZXDC
Column: 41419_2019_1877_MOESM4_ESM.csv--Unnamed_2
Caption: homeostasis in ER (ATF6 and XBP1) and ROS detoxification (NRF2) (Fig. 2f and Table **S4**)  Dataset 1

Paper: PMC6737085
